Paper: PMC12112755
Source: Rummagene, which extracts columns of genes from supplementary tables. Genes are given as human symbols even where the study used another organism, and not in the table's order.

Column: ijms-26-04901.nxml-Table_2-Gene
Genes (6): KRT14, KRT17, GAPDH, IL6, IL10, IL17A
